Source: Rummagene, which extracts columns of genes from supplementary tables. Genes are given as human symbols even where the study used another organism, and not in the table's order.

Genes (826): NID1 RECQL CD109 NPEPPS GART HNRNPM PA2G4 PRPF8 NAPA HNRNPU SNRPE CDH2 TPM3 PLAT SF3B6 IMPDH2 PRKDC NCBP1 SNU13 TRAP1 CDC42 FERMT2 RAB1B DNAJA1 B4GAT1 CARM1 PFDN6 PABPC1 ARPC3 NUCB1 SNRPD2 USP14 MASP2 LRG1 ADH5 FCGR3B CFD HNRNPK RNH1 LBP PARP1 GLO1 CCT8 EPRS1 VNN1 COL1A2 PPP2R1A PYGB GFPT1 RUVBL2 PPP1R7 RPL30 GANAB PRDX2 KPNB1 PROC DCTN2 C6 USP7 RPL8 LAMB1 FAT1 CFL1 MST1R RPL12 PAFAH1B2 RPL13A ATP6AP1 DHX15 RPL27 ALDH9A1 LIPG RPS15 YWHAB NME1 CHSY3 PLEC PLOD1 AHCY GLIPR2 HIC2 MTA2 CFI FGG PEPD KARS1 SF3B3 ARPC1B RPS15A TOR4A CLIC4 ATIC EXOSC9 RPS5 P4HA1 B2M GRHPR RPS24 HSPG2 EIF3J ACAA2 EIF4A3 RACK1 PLOD3 FERMT3 NCKAP1 S100A6 PSME3 COL6A2 DDX6 MBL2 TUBB4B FLNA H4C1 DBH MAPK1 RBBP4 CLEC3B ARPC2 RPL28 CFB FSCN1 SDF4 SRM EIF4E EEF1D SERPINE1 APOA1 TUBB2B VBP1 LYZ PFKP CAD ASS1 RAP1GDS1 PLOD2 C1QBP HSPA8 PRMT1 SARS1 NUTF2 PSAT1 PDCD6IP HSPA9 RPS12 XPO1 IGFBP3 BLVRB ACTN1 PSIP1 PSMD2 EEF1B2 LUM PLG SNRNP200 PRSS3 EFTUD2 COPB2 EEF1G HYOU1 HNRNPAB HNRNPC FIS1 PDIA4 LARS1 RPLP1 CCNB2 ITM2B SNRNP40 ANGPTL2 OLA1 SERPINH1 P4HB WDR1 CARD9 LCAT APMAP IGFBP5 SRRT TTR A1BG SERPINA1 RPL9 UXS1 CAND1 ACAT2 DYNC1H1 BLVRA RPS9 PAPSS1 CTNNA1 CAPZA2 ACOT7 FN1 SEPTIN2 SERPINA10 CDH13 ARF5 OTUB1 EIF3K APOH EIF4A1 RTCA COPE PSMC3 PCBP1 NAE1 PARK7 LDHA THBS1 EXOSC4 PSMC2 PRDX5 NT5E KNG1 VCAM1 NIBAN2 GSN WARS1 F11 PCYOX1 CTSF LRRC59 PLAU ANTXR1 EIF2B1 RHOA SERPINA3 C1QB C1QA RPS13 IGFALS BGN MYL6 ALDOB NMT1 PCBP2 PLXDC2 RPS4X NIP7 NAA15 APRT ISLR TPT1 COL4A2 DYNC1LI1 COPB1 PDIA6 APOL1 RPS18 TSKU F13A1 CBR1 UBA2 NOP2 ATAD2 UBA1 ACTR1A AFM EIF3E PKM ATP6V1A HSPH1 USO1 USP5 CRTAP FUCA2 DPYSL2 GRN VASN ABCE1 ITIH1 NARS1 OXSR1 SEPTIN9 FCN2 PSMD11 C1S CA2 F5 FBLN1 PFKM DNAJB11 RBBP7 NPTX2 CCT3 PRMT5 SAA1 PPP1CA COL12A1 FASN PFKL DDX5 SF3B1 LGALS1 RPL14 HNRNPR CPQ RPL35A NAMPT ELAVL1 SHMT2 APP GMPPB SERPINC1 CAPG BZW1 PON3 HAT1 LDHB KHSRP CAP1 EIF3I PTGDS APOC4 SERPIND1 CSE1L PFN1 HNRNPUL1 NANS PSMD14 HSPA4 PRKCSH ERP44 CARS1 RPS8 G6PD CFHR5 PSME2 TAGLN2 EMILIN1 JCHAIN SPOCK1 CPN1 ALDH16A1 P3H1 PVR ASNS MATR3 ITIH2 TXNL1 VPS35 HPX RPS25 C7 SH3GL1 APOA4 RPL18 MAT2A PTBP1 SYNCRIP POSTN VAT1 ADAMTSL4 VTN ACTR3 BAG6 DERA RPL7A TPI1 NAP1L1 HPR CHPF HSPD1 C9 VARS1 RCC2 OAF PFDN5 AGT XRCC6 RNASE4 MYG1 TTLL12 CCT5 CCT6A IGLL1 ACLY TNPO1 RAN ORM2 ARF4 HSP90B1 UCHL1 TMEM161A APOC1 COPZ1 YWHAZ SEC13 PCDHGC3 HRG PI16 RUVBL1 CTSB PROS1 PRPF19 RPS7 F7 SCG2 HP1BP3 SEC22B MRI1 HSP90AA1 STIP1 RPS14 EIF3M SAR1A ERH ZPR1 SEC31A VIM ATP5F1B HSPA5 F9 EFEMP1 CORO1C CAPNS1 TLN1 GALE SNX8 ETF1 CPB2 S100A11 MZB1 SND1 ORM1 EXTL2 MARS1 HECTD4 C3 LMNA PLTP TGFBI APCS UFL1 GMPS DKK3 C8B PXDN XRCC5 FKBP4 SERPINE2 AGO3 FARSA GRWD1 SEPTIN7 ARCN1 PSMC1 AK1 EIF6 PHGDH PON1 GBA1 XPOT ILF2 AARS1 MYH14 SKIC8 FARSB F12 CLTC RPS16 IGFBP6 BTF3 YKT6 YWHAG CRTAC1 NHSL1 COPG1 ACTR2 METTL9 MINPP1 DSG2 CBR3 DDX17 TUBB6 PDXK RPLP2 PSMD1 LAMA4 RPS3A EIF3B VWF MYH9 CAPN2 APOF PIGR NRP1 VPS13A ADAMTS13 LRP1 RAE1 PSMD6 C5 LAMA5 EIF3L SSB IPO9 FBL NUP133 POR SERPINF2 CAPZA1 APOA2 EIF5B RPS2 LAMC1 HSPB1 HEXB SERPINA4 COPA APOD PSMD13 SERPINF1 C1QC GAPDH PSMD3 PRKAR2A CDK5RAP2 NCAM1 APOB IARS1 MMP2 UGDH MCM2 GLA CCT7 ALDOA PAICS PSMC5 C8A RPS11 DST P4HA2 PFN2 TCP1 NACA CHD7 SRRM1 G3BP1 EXOSC2 RAB7A RPL22 CHL1 HTRA1 SCFD1 TUBB NEU1 DYNLT1 SNRPD1 EIF3A SERPINA5 TNC COL9A3 GDI2 COL18A1 APOC3 SEPTIN11 LTBP2 DDB1 GSTP1 AIMP1 SERPINA7 PAFAH1B1 NOP58 HBB MAT2B CALR VPS29 RCC1 ABCF1 RPL15 AHSG NOTCH3 RPL6 API5 C1RL THBS2 HS3ST1 HNRNPL SDF2 ELOC DARS1 PRDX6 SNRPD3 CNDP2 PGK1 RPS23 TRIM28 NQO1 PFAS ENO1 PRDX1 TIMP3 QSOX1 MASP1 ALDOC BCHE LPA TXN SRPX MMRN2 RPL11 PDIA3 SERPING1 ILK GLRX3 C4B ARHGAP1 CTBS STRAP IGFBP2 BMP1 DNM1L FGB GET3 HSP90AB1 FBN2 APOE PCSK9 SH3D19 RARS1 RPL13 RPL10A RPS3 PSMD7 PSAP LGALS3 COL6A3 AGRN CD5L CLSTN1 FLNC COL1A1 COLEC10 HSPA6 HMGB1 PFDN4 CCT4 THBS3 GP1BA DDX1 BUB3 ESD MAP1B TF PSME1 UGGT1 FCGR3A F13B EIF3D FREM2 NOP56 FCGBP CDH5 HINT1 RPS20 QDPR KPNA2 GLUL EEF2 COL14A1 BTD PRP4K CFH PPIA YWHAE CCN3 A2M CKM THBS4 HBD RPL21 ITPA RAB14 CA1 ADSL ADK RPS6 SDF2L1 HNRNPD RANGAP1 PRG4 COLGALT1 SMS FGA TOMM70 ITIH4 NUDT21 ANGPTL1 YWHAQ SBDS GC CTSA DPYSL3 HS6ST2 RPS19 CLU SHBG EIF2S1 ECPAS UNC45A ATXN10 CETP SERPINA6 SEMA3A F10 DSTN LTBP1 CAPZB AP2M1 DHX9 CKB CP IQGAP1 CTSC LGALS3BP RBP4 RPA2 TARS1 IPO7 SNED1 QARS1 TNPO3 RTCB PPT1 LYPLA2 PCOLCE CTPS1 ACTN4 INHBC EIF3F HP LAP3 STC1 FETUB PPA1 C2 CCT2 ACTR1B PSMD5 FKBP10 LAMTOR4 TOR1B LANCL2 SGTA TKT ATP6AP2 TNXB PZP XPO5 IL1RAP C1R RPL4 SFPQ FAM20C CTSD CPN2 RPL18A COLEC11 PRPF4 C4A DNPH1 VCP CNDP1 PSMA5 KPNA4 SELENOP DNAJC3 MTAP ANGPTL4 C8G GPLD1 CLIC1 RPL7 KLKB1 RGN SRI AP3D1 MAN1A1 PROZ CEP126 YARS1 TALDO1 DDX21 DKC1 PGLYRP2 TUFM RPL5 CUL4A RPL38 F2 SMC3 PSMD8 FSTL1 HABP2 GPC1 ITIH3 GPX3 IPO5 OGN MDH2 PCNA PGD GGH CCAR2 APOM AMBP PSMD12 TPP2 CS NAGLU SAE1 NONO ATRN GARS1 AKR7A2 C4BPA IGFBPL1 FCN3 ARGFX COL6A1 CD14 DDX39B TUBB3 AIMP2
Column: jci-134-177384-s190.xlsx-Conditioned_medium-Unnamed_25

Genes (1384): AIMP1 SPCS3 ANXA6 LPCAT2 RPL3 STX7 CASP14 NUP107 RDH13 REEP5 GIPC2 PLEKHO2 STXBP3 SLC39A14 FABP5 LDHB RAB27A GNA13 MCUR1 PTGIS RTN4 FLNA ARMC10 LAMTOR4 ENAH DSG1 MRPL13 CCDC137 TMEM165 C1R FGB VMA22 DLD MVP MYH10 NDUFA9 CPN2 TMX3 AHNAK LRP1 TOMM22 PLGRKT SLC25A6 OAS2 TIMP3 YKT6 CTSD NAPA MMUT TIMM23 GNA11 ITGB1 RPL4 CTSC FAM120A FAM234A TRA2B MCCC1 SUGT1 DHRS1 EPHX1 DDX17 STOML2 COA3 WDR36 HNRNPH1 ALDH1L1 SREK1 MAML1 SERPINF2 MANBA MXRA7 IPO5 NDUFS2 PTK7 LMAN1 CTNNA1 UGGT1 DDX1 PFKP PSIP1 MLEC HNRNPUL1 PLG SLC25A13 RAB13 NAMPT COQ5 ARL1 NDUFA1 RPS21 ACOT8 GOLM1 YBX1 APOB RPS18 NCCRP1 PDHX PVR BTD RRBP1 UGDH CAPNS1 KTN1 GOLGA5 IVD ALDH7A1 PPP2R1A NDUFB4 SLC27A1 GNAI3 NES SEC61B RPN2 GRN APOA1 ARFIP1 CP NT5E SKP1 MRPS27 NINJ1 RETREG2 MRPS22 PGLYRP2 COPG1 FUBP1 MARS1 AK2 RPS7 SLC25A12 DSP DECR2 MRPL44 HNRNPD HDLBP RUVBL1 CYB5R1 NDUFAF2 SELENOP TM9SF2 RPS6 ELOC STRA6 TOR1AIP2 PCBP1 KLC1 SFXN3 ABCD3 SQSTM1 PSMD5 TPI1 ATP5F1C TPM3 PPIB GNB2 MYADM MMP14 HNRNPK DDX46 ERH FARSB CISD1 MRPS30 PSMC2 ASS1 PSMD7 YWHAB HSP90AA1 LAMTOR2 ARL8A ACOT7 TMEM33 TRABD SERPINA7 PRPF19 CDCA5 TRIM5 NT5DC2 STT3A GNG5 ITM2B SUGP1 SCP2 PRXL2A RPS13 RB1CC1 IDH3G MRPL18 PUF60 TCP1 PSMC5 LIMCH1 MTX2 PABPC1 APMAP SERBP1 IQGAP1 SKIC2 IDH1 BUB3 CCAR2 AUP1 EDC4 MYH14 CD99 RPL36 RPS20 CAMLG GET3 VCP CDK1 CPD MBOAT7 SPATA7 FAF2 NUCLEOLIN ATP1A1 HNRNPAB ZMPSTE24 F13A1 ADGRE5 MRPL3 NRBF2 LAP3 SRSF6 RHOA GLS HNRNPA2B1 CHTOP KIF5B CALU NDUFA2 SERPINA3 SCCPDH PRDX2 CAPZA1 ECPAS CDIPT STEAP3 ATP5PO MRPL58 ATXN2L GFAP EFTUD2 NIN NNT JAGN1 CSE1L COX7A2 XXYLT1 CNTNAP1 PSMD12 TMED2 SFXN1 MRPL11 RPL5 MTHFD2 LDHA HPR PRDX3 TUBB2B MAGT1 MTDH DPYSL2 AGK DNAJA3 U2AF1 RPL23A AK1 SRP14 SRP54 DLST MCCC2 MRPL46 TARDBP FKBP11 BCAM NDUFB10 NUDT21 S100A6 MCM4 BZW1 USP39 HSD17B12 ZNF207 UMPS RPL13A PRKAA1 CS RPS3A HIC2 PRPF6 RPL30 TMEM41B SRSF2 ELOB NUP93 NIPSNAP2 RALB DNAJA1 DECR1 ENO1 BID ACADM AGPS ACTR1A MRPL47 TMEM11 COX4I1 TRIM28 RAB8A GIPC1 ZW10 PTPN12 NUP133 MRPL38 CDC42 MTCH2 RAN SPCS2 G3BP2 RINT1 LUC7L3 MYOF YTHDF2 SYNM MRPL28 SEC11A NUP98 RPL28 GNAI2 DAP3 MRPS2 BANF1 ACTRT3 ANKRD28 PRKAG1 NDUFAF4 STK11IP HSDL2 RACK1 EEF1G FBL SPICE1 NIPSNAP1 EPHA2 MFAP1 NAP1L1 UBAP2L PRKDC CRYM TMED9 HSBP1 CDC5L NDUFB11 TOMM20 MRPS21 HACL2 HSPD1 CFL1 SLC25A46 HSPA8 RNPS1 CAVIN1 SGTA SSR3 LGALS3BP RAB1A LCAT EMC1 SSBP1 SCAMP4 RBM17 MOGS DDX23 YIPF3 HSD17B4 RPS3 IDE SOD2 SRSF10 GPX4 RAB3GAP1 TMEM43 SYVN1 ATP5F1A RPL29 TBL2 ESYT2 OXCT1 SRPRB PIGS OPA1 YWHAZ NUCB1 DDX5 POR MRPL23 SLC25A3 PPT1 VDAC3 CLTC TOP1 PRMT1 RPS15A CDK5RAP3 EEF1D ALDH1B1 SSR4 COPA TMED3 PRPF38B HSDL1 UQCRC2 CNDP2 FIS1 NDUFS4 FASTKD4 GAPDH BCL2L13 RPLP2 PGAM5 ILF3 POF1B NSDHL C1QB PRPF31 RNF40 GNAS CAT RPL8 CD5L MATR3 NDUFB1 TMEM126A UBE2J1 SAR1A SRSF7 MRPS25 HCCS ECE1 CD59 EIF4A1 LRPPRC CALR CLINT1 RPL21 SLC2A1 SUCLA2 DYNC1H1 NSF RHOG ATP6V1B2 KHSRP COX6A1 SPTBN1 ITPR1 VDAC1 RPS9 FIP1L1 BCAP31 SRP72 MSH2 BAG2 DDX39A KIZ IDH3A HNRNPM PIK3C3 PHB2 EIF2S1 APOL2 TOMM40 AVL9 GRHPR A1BG SCD5 FXR1 FETUB KCTD9 C1QBP PLIN2 CAP1 PLIN3 GOSR1 PRDX1 SSR1 RAB32 ACAD9 SLC25A20 PGRMC2 ACSL1 MYH9 ANXA5 RPS5 PEX3 GPD2 CD276 PDIA4 LAMC1 PCMT1 TMEM9 SEL1L CYB5R3 PPA2 CCT4 CYB5B GSTP1 AASS SRP68 PCK2 TIMM50 FMNL1 ARF5 USP10 PSMD10 MRPL39 PMPCB ERLIN1 SNRNP40 RRAS TUBB6 CPSF6 CYBRD1 ECHDC1 PRPF8 CFH ATP5PF TRIM29 COX5B VAT1 IDH3B YIPF6 ULK3 ITPR3 CCDC51 ISOC2 RHEB PRAF2 PC NDUFA8 RPS16 HACD3 PYGB HNRNPDL RPL10A KPNB1 NDUFB8 ATP1B3 RPS29 CLIP1 ELAVL1 TNPO1 RPL14 UTS2 C4A H1-5 PSME2 SF3A1 SARNP CAPRIN1 U2SURP FLOT1 MCM3 ATP2A2 HSPA5 ALG5 A2M QKI SLIRP ASPRV1 PDIA3 TPBG ZNF157 RPL10 OSBPL8 AGAP3 MARCKS HSP90B1 CPT1A ATP5PB TOMM6 HSPE1 ABCB7 HBA1 MRPL21 S100A11 RUSF1 C3 TMEM123 SLC25A11 SF3B5 SDHA RPL27 SNRPF SDHB ATP6V0A2 NDUFS3 GSTK1 RAB18 EMD RPS25 TMX2 IMMT SKIC8 MRPL15 ALDH18A1 POLDIP2 MAP4 MIA3 EIF3B YWHAG C4BPA RPS27 SNRPD1 CHP1 SMU1 ATP6V1E1 PA2G4 RANBP2 MRPL41 H1-10 SRP19 NUP160 IPO4 NACA CDHR2 CCT2 RHOT2 NUP155 TMSB10 SLC75A1 DCTN2 GPX1 ARG1 DPY19L3 HADHB SAMHD1 EMC7 OAT TEX264 LCLAT1 S100A10 FSHR GJA1 TFRC ASXL1 LETM1 RAB5C ALG1 RPL32 PRSS3 RAB7A LSS HNRNPH2 MARCKSL1 TXN RAP1A SNU13 PIK3R4 MCM6 NDUFA6 MRPL57 LRRC59 TIMCC NDUFS1 U2AF2 KHDRBS1 PTCD3 RPL12 RAB1B UFL1 ATAD2 SLC35B4 COPB2 CKAP4 ETFB APRT HADH HINT2 UQCRC1 LMAN2 BSG OGDH SPNS1 SLC12A2 RPLP1 TOR1B MRPL12 HNRNPL MRPS23 AGT CLPP ASPH DSTN RPN1 GOSR2 AFG3L2 GFM2 ATRN SPECC1 FUBP3 XRCC6 ATL3 PDIA6 STK39 OCIAD1 NPM1 SNRPC TUBB2A IGF2BP3 RPL26 RAE1 HECTD3 RPL24 LMNA PLS3 APP CYP51A1 MRPL16 EEF2 RPL35A CCDC90B NDUFA7 NDUFB5 FKBP8 SRSF1 RPS28 EMC2 RNH1 ORM2 TUBB3 RPL19 FNDC3A ARCN1 FAM162A LGALS7 MRPS31 CLCC1 BCS1L HSPA9 IMPDH2 COPG2 BAG6 C1RL ENTR1 PTGDS SNRNP27 RSRC2 G6PD SLMAP MAVS CYBC1 H4C1 TTYH3 LUC7L2 MRPS35 FMNL2 STT3B UCHL1 PLA2G4C RAB5B NQO1 MRPL24 FASN RRAS2 CCT5 ACTR2 MROH2A TKT COQ9 RAB31 ATP5ME TRAP1 UPF1 XPO5 RCN1 RPL7A MRPS34 CYC1 CD44 CRELD1 CKB DNAJA2 AIFM1 EPPK1 SEC23IP PRDX5 EIF4H PCYOX1 ANXA11 SHMT2 ATP2C1 TMED1 NDUFB6 RTCB ELMOD2 PDP1 MTFR1L NDUFA10 COX7C PSMD3 NDUFB7 RTRAF CDH2 RPL37A DDRGK1 TMED4 DCBLD2 SNRPA HNRNPA3 SURF4 RAB3IL1 ACTR3 ACO2 AMBP LPCAT1 CD14 MDH2 MRPL1 LARP1 ACTN4 RPS2 SLC7A5 S100A9 DCAKD FUNDC2 RAPH1 SDF2 TXNDC5 PALS2 NUCB2 TUFM AHSG NONO HARS2 ASNS SCRIB VTN RAB2A PON1 CNDP1 BZW2 SET TMX1 RPS8 BECN1 IARS1 MRPL27 RPL15 CCDC47 AGPAT1 PRDX6 SERPING1 SEPSECS SDR39U1 FSCN1 CCDC9B PYCR2 SERPINA1 CYB5A CUL2 ITIH4 USP35 ITIH1 TIMM44 RELB LARS1 CNIH4 ACTR1B LAMTOR5 RPL9 NDUFS7 VPS16 DARS1 HM13 SFN MRPL40 TMSB4X NME1 MRPL2 RALA PSMD13 PSMD11 DSC3 STX10 PGRMC1 STX12 MRPS18B SF3B1 SLC25A5 SRRM1 ODR4 SLC16A1 UQCR10 ACSL3 MEST ATL2 TMEM87A HSD17B11 TRAM1 TMEM205 SF3B4 NDUFA12 DSC1 CPSF7 MIF DNAJC3 RAB9A SNRNP70 PREB NUP153 PYCR1 NCEH1 PFN1 VCL CLPTM1L TMED5 SRRT EIF3I NDUFS5 FH SACM1L SNRPB2 SLC1A4 HSPB1 RPL7 GTF2I CNP NDUFA13 SRSF9 KATNAL2 SF3A3 SRSF11 SLC3A2 MTA2 PGK1 GIT1 FGA PRPF4 SERPINB5 ATP2B1 ATG5 CAPZB RAB29 ALYREF ACAT1 RPS12 RPL23 ELOVL1 SBSN ERLIN2 PLEC UQCRQ PARK7 RAB21 PML PHGDH FCGR3A DDOST GANAB ATAD3B COQ6 STX4 VSNL1 CLTA MRPS28 VDAC2 CERS2 RANBP1 MCU DDX39B UBQLN1 BTF3 VAMP3 MSI1 DHRS7B OCIAD2 MRPL49 HAL CCT7 EIF4E SNRPD3 CALML5 L2HGDH NDUFS6 MYO1C YWHAE PSMD4 FGD6 PPOX TMEM14C NFS1 MRPS11 DNAJC13 SF3B3 CCT6A LRP4 SDF2L1 COX17 COL6A1 DLAT TP53I11 CTNNB1 GALE FARSA CCT3 HNRNPA0 KARS1 UQCRB THRAP3 RPS24 TPR PDHA1 TMEM109 PSMD2 SND1 CAV1 PSMC1 MRPS26 ECH1 SLC4A7 SEC13 ECHS1 SNRNP200 ALDOA CAD EIF4G1 HYOU1 ATP6V1A VPS35 COMT PKP1 JUP IARS2 WARS1 TRIM21 RER1 ETFA ERLEC1 CPT2 ATP6V1E2 ACP2 P4HB SLC25A4 ATG16L1 RPL35 NUP205 M6PR PRRC1 C1QA TMED10 C4B ALDH1L2 GLIPR2 KRAS RPL18 RAB14 GDI2 PURB PPP1R17 MKKS MYO5C NDUFV1 HP TPP1 RARS1 RPL34 RDH14 RAB6A VIM GARS1 TMEM263 ITGA5 PDHB NPTN SPTLC1 NBAS SART1 ATP5F1B RPL38 SRSF3 SUB1 RTL9 TMEM258 B3GAT3 ARF6 SLC1A5 PRPF38A COPE RPA1 AIMP2 SF3B2 DPY30 SLC25A1 PSMC3 BCLAF1 SLC39A7 ALDH2 PLD3 MPV17 HDHD5 ITGB5 SCFD1 AGPAT4 FADS2 CTBP1 ILF2 COX5A COXFA4 NUP85 COX6C ZC3HAV1 RETSAT YWHAQ PTBP1 STOM LAMB1 MRPL37 FKBP3 ATP13A1 PXDN HMGB1 PRKCSH MCM7 GBA1 LGALS1 SERPINH1 ERP44 PSMD14 NDUFA5 HPX PPIA HGS DPM1 LGALS3 GART NUP54 EMC4 NAPG MCM5 CARD9 RAB34 HADHA RBM39 XRCC5 ARL8B AFM RAB10 UBR4 PROS1 NEFH PSMC6 PAICS RPS17 TTR GCDH MYL6 EWSR1 RAB22A TRMT10C MOSPD2 DERL2 HNRNPU FUS ACADSB ARL6IP5 C9 PSMA5 SRSF5 RPS15 NOTCH1 SPCS1 QARS1 TUBGCP2 SLC27A4 AHNAK2 PIGK CAND1 DHX30 JCHAIN SERINC1 COPB1 LARS2 TAGLN2 NCLN APOC3 SLC30A7 GNG12 RANGAP1 RCN2 RBM10 CALML3 SLC1A3 LONP1 PSMC4 RUVBL2 HAX1 LAMTOR1 HNRNPR DHX9 VAPA RPL27A ACAA2 MRPL48 HSP90AB1 IDH2 EPRS1 PSMD6 SCAMP1 ATP5MK RPS14 BLVRA DPM3 SERPINA6 ALMS1 AARS1 VMP1 RPL22 ACAA1 TRIM27 BSCL2 SNX8 SEC63 FAM3C CANX ESYT1 SCARB2 ZCCHC24 MRPS6 FGG PLAA NDUFB9 RBM25 PON2 STRAP CLU FLNC PCNA TOMM70 SMC1B EDEM3 DPYSL3 PRAM1 PTRH2 NTPCR MRPS14 CHCHD3 B2M YBX3 NOLC1 RPL11 ATP5F1D UQCC2 ERGIC1 SPRY4 G3BP1 TUBB SYNE2 ITPR2 STX6 RAB5A GPLD1 FAU GOLPH3 AHSA1 COPZ1 SYNCRIP SF1 EIF4A3 RDH11 OSGEPL1 COX20 EXOC8 GIT2 IGF2R ARF4 PSMD8 TF MRC2 ATP5PD ABCE1 ITIH2 LRG1 PTGES2 GGCT HSPH1 APLP2 PSMD1 NUP35 GALNT2 MRPL22 MRPL4 RAB35 SEC22B RPL6 SLC4A4 CTSB EMC3 RTN1 RPS19 TRIM2 WIZ RHOT1 HNRNPF CYCS TM9SF1 DNAJB11 UNC45A TRMT61B MSI2 NUP62 RPS23 CTNND1 ANXA1 CCT8 ATAD1 SCAMP2 AFTPH RPS11 TM9SF3 TUBB4B NDUFV2 SEC61G TM9SF4 VAPB ALG2 RPL31 MRPS7 TECR XPO1 HIGD1A ARL2 PTPN1 NRN1L ERAP1 TLN1 SLC12A4 GNG10 MRPL14 RPL13 SHBG TPD52L2 TGOLN2 ALDH3A2 ATAD3A GCN1 GGH NDUFV3 PCBP2 ACOT9 SRP9 RPL18A TOR1A NDUFA3 GDAP1 ITGAV TUBB4A TGM3 NDUFS8 DIABLO EEF1B2 DAD1 TPT1 EIF3J CLPTM1 SCAMP3 ITGA2 MTHFD1L MRPS10 HK1 CEP20 PKM DHX15 APOA2 MRPS5 ACADVL AP2M1 CHMP6 HSD17B10 HMOX2 SUCLG2 ATP6V1F
Column: jci-134-177384-s190.xlsx-Membrane_proteins-Unnamed_0

Genes (1710): NDUFV1 HDAC2 TMED9 YTHDF2 SDHB AHNAK IPO4 BID HYOU1 GOT2 CNDP2 HECTD3 PSMC5 SCAMP2 PLGRKT RHOT2 ADAM9 FAM234A RAB3GAP1 CHTOP EFTUD2 TUBB4A GAPDH CHMP6 CUX1 NES UQCRC1 DYNC1H1 SPATA7 NDUFB4 CELF1 PLG SRP72 DCTN3 IMPDH2 SPTLC1 SELENOO SFPQ NUP205 CYB5A GNA11 TMEM263 ETFB SQSTM1 RTCB ARF5 STAT1 BCS1L OSBPL8 ANXA11 PRPF8 PIK3C3 PSMD4 GLS SLC3A2 FUBP1 MRPL22 RPS25 PFKL RBM25 ZNF207 ATAD3A SF3A3 HIC2 HDLBP PARK7 PLIN2 YBX1 GTF2I GRAMD1A NT5DC2 UQCRQ DECR1 CAMLG CCT2 NOLC1 SFT2D3 SBSN MPV17 RPA3 BZW2 LGALS1 PML COX17 SPECC1 AGPAT1 PMPCB RPS19 DPY30 MCM5 DPYSL5 PGRMC1 RER1 PSMA7 PRPF19 TMED10 BDH1 IVD TMEM87A PPIB GIPC2 MTCH2 CRTAC1 STK11IP HNRNPF COX7A2L SLC25A11 RHOG IDH3G CTNNB1 RRP1 VPS16 RPL29 LPCAT1 NINJ1 MMGT1 STX10 RRBP1 SEPSECS STX6 NDUFB10 TRMT10C OXCT1 RAB1A PRP4K ITIH3 PEX14 PTK7 GNA13 TMED1 MYH10 ALDH18A1 SEL1L HADHB ATP5F1A GIPC1 SRSF11 BAIAP2 PRSS3 PARS2 CBX3 RAN SLC2A1 ERP29 CLTA LNPK AFG2A CD5L NDUFS5 RPL18A CAV1 NDUFB9 RAP1A DHRS7B HSPD1 IGSF3 NDUFV3 CCT4 AMBP PABPC4 AGT NAP1L1 C4A MATR3 ERGIC2 RAB31 LPCAT3 DYNC2H1 RAB7A AK2 UGDH BLVRA TMEM65 FSCN1 TOMM40 EIF2AK2 TMEM70 MRPS9 RPS6 GRN NIN POLR1C HNRNPH2 SOD2 UQCC2 SELENOP AIMP2 SLC75A1 HSD17B10 IDE CLIP1 GPD2 API5 NRN1L RPL19 IDH1 DSTN ARHGAP12 PYCR2 RPS29 GRHPR BCAP31 SCAMP1 ATP2C1 NPEPPS SNRPF SRSF10 LMAN1 COPG2 ITGB6 NDUFB11 LGALS3 AHSG MRPL54 ATP2A2 FMNL2 MTX2 TOR4A AK1 NOP56 RPS27 USP10 RPS9 TMEM11 TMEM43 OAT CAP1 PDHA1 KARS1 MKKS SCFD1 CCDC47 FCGR3A CPSF6 SLC25A20 NDUFA10 ATP1B3 AKT2 MRPL14 RAB5B ACOT7 ITGB8 NUP85 ATAD3B ADAR ERAP1 RANBP2 GNAI3 TM9SF1 MRPL45 LAMTOR4 CDK1 GPT2 PSMD6 GPX3 COMT SLC27A1 C4B TIMCC RPL21 RPL27A STOML2 QARS1 HM13 AIMP1 ELMOD2 CCT8 RDH11 RTN1 GFAP SV2A MRPL49 SAFB C1QA KLC1 YWHAE PDIA6 PPA1 DHX15 UCHL1 PRDX3 PSMC3 ACAT1 FUBP3 NDUFS7 YWHAB ATAD1 PRRC1 ILF3 CAVIN1 NDUFA2 NUCB2 DTYMK RHOC RPS16 FLNA RB1CC1 NDUFA8 FDFT1 ADGRE5 MRPL23 STRA6 MRPL4 MCU COPZ1 GOLPH3 TPI1 HNRNPA0 RBM17 ANXA5 ARF6 SRSF7 NOTCH1 VDAC1 SLC39A7 PPP2R1A PCID2 CLPB CPN2 CYP51A1 ATP6V1F RPL32 TMEM165 YIPF3 YBX3 CD44 U2AF1 RPL4 XTBD1 CNOT1 TPBG FGG TGM3 RNPS1 TECR SUGT1 HNRNPL RPS24 MCCC2 C1QB SF1 NDUFB1 VAC14 RAB8A MRPL2 CASP14 CCT5 FABP5 SF3B2 RAB13 CD99 DLST ACAA2 CALML5 USP5 EPHX1 ARL8A BCL2L13 PDHX MRPS22 MCUR1 AHSA1 FCGBP RRAS GARS1 PTRH2 CTNNA1 CAND1 EMC1 ASPH GID8 LRP4 B2M S100A11 NDUFA6 NDUFA12 CDC42 SNU13 PURB MRC2 MIF MRPS28 ALG5 CLU SNRPD1 GLIPR2 PFKM TOR1AIP2 MRPL28 MRPS23 BZW1 LRRC8A SRSF6 VPS35 PIGR ECE1 SLC25A4 MTCH1 RARS1 HMOX2 NDUFB5 SPCS3 SSR1 CTBP2 ATP13A1 RAB3GAP2 RPL11 ALDH3A2 SNRPB2 PPT1 TMX1 FADS2 MRPL47 FOXRED1 SLC4A4 MRPL27 FASN SUGP1 RPL10 TGOLN2 NUP155 ABHD12 SUB1 RUVBL1 EIF2B4 PVR U2SURP KHSRP GRAMD2B ARHGAP5 RPL15 PSMC1 SDF2 TNPO1 LDAH PLEC SFXN1 FUS C1QC SNRNP70 FGB STT3B AARS1 CD14 HDGFL2 TCOF1 ILK ERLEC1 MRPS11 SMC4 HSDL1 SLC1A3 COX5A PSMD13 HSDL2 RAB22A SLC25A12 DSG1 PYGL C1R NUP35 COQ6 GNAQ SDHA SKA3 FIP1L1 APOL2 MAT2A SPRY2 IMMT UMPS PRPF4 SNRNP27 BSG NCBP2 PHB2 DSC3 PRKDC HK1 PRPF6 ARCN1 ITIH2 RPS11 BNIP1 DPY19L3 CLCC1 RPLP1 CTBP1 STX7 MRPS15 TMEM9 RPL8 CTNNA2 ITGA5 MYO1C RCC2 PTPN12 LRRC47 ELOB APOC3 HSPA13 PDCD10 SPOP TRAP1 PSMD11 RPL7 RALB TMX2 RCN1 GCN1 SREK1 NDUFAF2 PSME1 SLMAP ODR4 ABCB10 RPL37A EIF4A1 RBM14 LAMC1 APRT MRPL24 NCEH1 SRCAP RHOA LAP3 TXNDC5 VCL CYB5B SGTA SLC35B4 LONP1 RPL30 SYNCRIP TRIM21 VMP1 SKA2 NDUFA5 MPDU1 H1-5 GDI2 ATP6V0D1 CHERP EIF3B MRPL44 DIABLO OAS2 HERC2 YWHAG ACAD10 HSPH1 EXOSC2 RPS23 RBM10 TMED3 CFH C4BPA CPD CCDC136 MAP4 RINT1 YIPF6 DDOST ZNF608 XRCC5 HNRNPUL1 ATP5F1C SPICE1 TRABD TOR1B KPNB1 CALU ACBD5 PKP1 PRPF31 ECH1 ALG1 FKBP3 NCCRP1 MSH2 RPS12 MRPS18B TBC1D2B MRPL50 PELO RPL18 DAP3 NUP188 RPA2 NDUFA7 ABCE1 SRPRB EIF4H RBBP4 CYCS GDAP1 MRPL1 TOMM20 G3BP1 PTCD3 GJA1 TMEM14C MTDH RAB27A LPCAT2 ATP5MG TM9SF4 DDX46 RCN2 ITGB1 NTPCR CSE1L EARS2 ALDH1L2 QSOX2 RPS15 PLAA EXTL3 C6 CDH2 SLC25A46 HNRNPDL TRMT61B GNG12 RBM8A FSHR MRPS7 TRIM28 ACSL1 TMSB10 RPS8 HSPA5 FAR1 TKT SF3B5 SEC31A NDUFS8 HIGD1A MRPL46 GART CCDC51 RPL22 XPO5 MCM7 RAB29 TOMM6 C11orf98 GFM2 DNAJC16 LAMTOR5 KIDINS220 ZC3H18 POLDIP2 RANBP1 PFKP SERPINA4 TOR2A KIF5B MDH2 TMED5 NDUFB7 TMT1A CAPZA2 MAN1B1 APOA2 CKAP4 DHRS1 CASTOR2 PCNA MGAT2 STRAP CHPF CERS2 UBAP2L SNRPC ARF4 DERL1 SYNE2 PXDN EIF4A3 ATP6V1E2 APOL1 IDH3A TM9SF2 RHEB C9 L2HGDH TARDBP CALR GNG10 FGA RHOT1 TTI1 SLC1A5 NAMPT EIF3I ACTR2 BAG6 AP2M1 SPRY4 ACTRT3 IPO7 ATP5F1D ALDH1B1 TSLIG3A SCO1 IL17RD MYH14 ASXL1 SKIC2 CLPX TBL2 PTBP1 LUC7L3 HDHD5 CNP GNPAT XRCC6 TWNK AARS2 AP2A1 RPL35 SCCPDH MRPS30 VAMP7 TIMM29 SEC11A MTHFD2 TMEM41B PRMT1 CTSB GGCT TMX3 ITGAV ABCD3 DARS1 ESYT1 ERH PSMD3 SLC25A24 ATXN10 GCAT SEC13 SFN MAP3K4 TRIM4 RPS13 GMDS ELAVL1 TUBGCP2 NDUFV2 SLC25A6 SLC39A14 REG3A RPA1 NSF BTD CEP120 MRPS14 PALS2 TMSB4X DMAC1 TRIM29 IGF2BP3 EPPK1 PPIA YWHAZ PRKAA1 RPL7A GET3 PSMC6 SRRM1 ATP5ME LAMC3 MRPS5 RPL13 MTHFD1L SCP2 HNRNPA3 PTPN1 EWSR1 RALY APOB HADH GNB2 SRRT PSMD5 MRPS2 ITGB5 MKNK1 OCIAD2 SERPINH1 ACOT8 MRPL16 PNPLA6 DNAJB11 DNAAF5 NSDHL MSI1 SHMT2 VAPB CP BPNT2 HIP1 MAK16 LRP1 SLC30A7 PCK2 PCBP1 CCT7 MRPL41 ITM2B TPM3 SLC25A25 RPL34 CHP1 FAU HSPA9 NIPSNAP1 RPL28 DDX21 TIMM50 RPL9 SF3A1 COX7C NIPSNAP2 COX6C RNF40 HNRNPD ATP5F1B NONO ATP6V1E1 SSR3 RAB35 MTHFD1 HPR MOSPD2 MVP RPN1 SRP19 ACAD9 PIGU IGF2BP2 RPL26 QKI STX4 RAB34 PDIA3 TOMM22 GPX1 PON1 MTA2 COXFA4 PREB CAPZB SRSF1 F13A1 LARS1 RANBP6 EMC3 RTN4IP1 RPS18 IGLL1 ERGIC3 FLOT1 MRPL15 GOSR1 RAB18 SURF4 WARS1 LSS PLA2G4C ITGA2 OCIAD1 HSBP1 RTCA SACM1L LRG1 ATP1A1 STX5 FGD6 BSCL2 SEC61B SEH1L SRP9 IPO5 DBT LCAT PON2 GOLGA5 AIFM1 NDUFA13 GALE TMEM109 ACADVL CS MEST CNTRL SRP54 CISD1 CCDC137 PPP3R1 RPL27 NUP62 AKT1 DDX39A SLC12A2 FASTKD4 SET LMAN2 ALDH1L1 MRPL37 FXR2 TSLIG3B C5 NDUFB6 PSMD2 OPA1 NUCB1 NCBP1 NRBF2 SLIRP EEF1G SERPING1 GNAS FKBP8 TMED2 C1RL SSR4 POLDIP3 VAPA TOR1A RRAS2 XRN2 MYL6 A1BG SCD5 CPT1A ABHD16A DCTN2 PSMD10 MRPL3 RAB14 PRPF40A AFTPH KIF7 PHGDH RDH13 AIFM2 PYGB HAL LUC7L2 RAB10 NDUFA9 FNDC3A MRPL21 PTGR3 PRDX6 ALDOA MRPL57 LAMTOR1 MRPL39 SOAT1 H1-10 CDHR2 RPL24 CCT6A PTPMT1 ITPR3 VMA22 MIA3 PUF60 SNRPA ABCC1 PRAF2 OS9 DDX5 CLPTM1L NUCLEOLIN MAIP1 CYC1 AUP1 INPP5K ZMPSTE24 SYVN1 MRPS34 SART1 PEX3 RACK1 NUDT21 APOA1 DERL2 TOR1AIP1 MICAL2 EDC4 CTSD YME1L1 HCCS ACTR3 RPS3A SKP1 SERPINA1 MFN2 ACTR1A SF3B3 SPCS2 APOO HSD17B4 H4C1 ACTN4 USP39 MRPL13 P4HB CMPK1 UQCRC2 GPX4 KATNAL2 TRIM27 SARNP HSPE1 MRPL12 NDUFS3 FCN3 GNG5 RBM39 G6PD ACADM CALML3 SRSF2 MRPL48 NDUFS1 RPS15A STXBP3 EIF2B3 A2M FLAD1 TUBB6 UBR4 RALA MRPL40 TMEM258 MARCKSL1 RAB5A SUCLA2 LAMB1 RAB5C SCAMP3 SPG7 AGPS TIMMDC1 SCPEP1 LRRC59 ERGIC1 SLC12A4 SERBP1 HSPB1 HSD17B12 MZB1 MLEC RPS17 ARMC10 SLC25A3 MRPL38 GSTP1 LARP1 SPATS2L MRPS26 DAD1 CYBRD1 MOV10 TXN DDX1 ARL6IP5 PKM ACTR1B UQCR10 STX12 THRAP3 DECR2 NDUFS6 SCRIB SAMHD1 CRELD1 RECQL SYNM TRAM1 CLTC YWHAQ ENO1 AGPAT4 VSNL1 HSP90B1 TFRC GRSF1 PRPF38B CYB5R3 TUBB4B ILF2 HSP90AA1 COL6A1 ARL1 NUBP2 PRKCSH DNAJC3 MMP14 APOE ACIN1 UBXN4 UGGT1 CPSF7 EIF6 ACP2 NAPA ECPAS NUP133 CLIP4 TUBB LBP PROS1 EMC2 ICAM1 DNAJA1 RARS2 IDH3B PSME2 NGDN FARSA PCLO CPT2 SNX8 RPL5 NUP54 CYB5R1 RPL23A PGLYRP2 EMD DHCR7 SPNS1 SFXN3 ACSL3 VPS13C VCP CAPZA1 RPS28 EEF1B2 NNT RAB21 NDUFS2 PAICS ARFIP1 RAB9A TAP2 EXD2 APOD SUCLG2 DYNC1I2 MCM4 OSBPL1A CAPRIN1 NDUFA3 RPL31 TCF25 RPL35A STEAP3 LSG1 ITPR1 DDX39B MARS1 POF1B COPG1 GFPT1 UBQLN1 RADIL SRSF9 FNDC3B SEC63 HINT2 SPCS1 EPRS1 APOA4 STAU1 EIF3J BAG2 IDH2 SAMM50 CDC5L ATP6V0A2 PA2G4 NT5C3A DPYSL3 ATAD2 GOLIM4 PCMT1 SERPINA7 MYO5C ARL6IP4 PRAM1 ERBIN PPOX RFT1 TRIO MRPS31 EEPD1 PGAM5 DCAKD RUVBL2 ACAA1 RTRAF RAB8B COX5B FH TMED4 PGK1 MFAP1 CCT3 TUBB2B TCP1 DNAJC11 HP ULK3 NBAS POR TTR FAF2 UFSP2 COQ9 MINDY4 TTC39B DHRS7 KTN1 RANGAP1 DDX18 CIP2A CTSA MCCC1 ARG1 ESYT2 VDAC2 GNAI2 EIF4G2 SYNGR1 PSMD8 SLC7A5 ANXA6 SEC61G TAP1 UPF1 KHDRBS1 TOMM70 LARS2 EDEM3 FAM120A SNRPD3 FKBP11 PLS3 STOM ELOVL1 TF TLN1 CARD9 NUP160 EEF2 HAX1 NUP50 SRSF4 EIF3F UNC45A DNAJC2 PSMA5 MRPS25 APP CLPP ZC3HAV1 RETSAT DSC1 PDIA4 SKIC8 DYNLT1 SERINC1 DCBLD2 ATP5MK PSMD1 C3 TRIM23 IARS1 NIFK PSMD14 TIMP3 MRPL19 SERPINB5 PYCR1 RTN4 TMEM33 ITIH1 PDHB KRAS HP1BP3 ADPGK MAP1B FN1 RPL12 ACOX3 PPA2 PDAP1 RNF121 RPS2 FAM162A GANAB DLAT RPL23 SERPIND1 RPS20 CAD TM9SF3 MRPL18 VAT1 SF3B1 PTGIS COPB2 TMEM205 NME1 VMA21 SERPINA3 SGPL1 RPS5 USO1 RPL38 UTS2 LDHB RDH14 B3GAT3 VDAC3 S100A13 SNRNP200 VIM DDX17 SHBG MMS19 TOP1 DHX32 PSMD7 SYPL1 CANX SRSF3 SDR39U1 TPR ACAD8 PFN1 MOGS FBL OGDH NPTN RPL10A KCTD9 ATL3 NUMB CCDC9B MYADM SLC30A9 UQCRB SLC37A4 NQO1 KCNN3 MAVS SND1 TCIRG1 PRDX1 KCMF1 NOP58 PCBP2 GCDH NUP98 MBOAT7 CTNND1 RPL36 ASPRV1 CIAO2B TFB1M IQGAP1 STT3A HNRNPH1 COA3 AASS ACOT9 PRKAR2A RPS27L GOLM1 NAPG SCD ARL8B UTP4 SLC1A4 SDF2L1 HRG WDR12 DNAJA2 COPE CDCA5 UBE2J1 ETFA COX20 MSI2 XPO1 APLP2 PABPC1 CNDP1 PRDX2 GGH RRP12 LZTR1 TPT1 EIF4G1 TEX264 RPLP2 EXOC8 CTSC AP2S1 ZNF496 MCM3 MCM6 TMEM123 ATP2B1 NCLN AFG3L2 CAVIN3 LCLAT1 MRPS21 TUBB3 FAM3C ALG2 COA1 WIZ STK39 BCLAF1 SLC35B2 PSTPIP2 COX4I1 HBA1 NDUFA11 HSD17B7 DSP EEF1D LNPEP SERPINA5 HSPA8 ASS1 SSBP1 CDK5RAP3 RPN2 ITIH4 GBA1 PIGBOS1 HGS MYOF CYP27A1 HNRNPR CDIPT OSGEPL1 NUP93 PRXL2A PLD3 U2AF2 PDF MYEF2 PIGK AGPAT5 RTL9 DHX9 FXR1 TUFM MRPS35 FIS1 SAR1A EXTL2 YKT6 DPM1 NUP153 TP53I11 CSTF2 COPB1 MTFR1L NDUFA1 CFL1 LRPPRC HNRNPAB ATL2 UFL1 TRAPPC6B FLNC ZNF157 GADD45GIP1 PTGES2 JUP DPM3 LMNA SF3B4 PDP1 JAGN1 REEP5 PRDX5 NPM1 ERLIN2 RPL13A DDRGK1 DNAJA3 CCAR2 CYP20A1 DPYSL2 CD276 ECHS1 CPSF2 AGK PZP PRPF38A HNRNPU NDUFB8 MTG1 LDHA EMC7 ABCF3 ALYREF SERPINF2 HMGB1 HACL2 HNRNPA2B1 PSMD12 DNAJC13 GLG1 TUBB2A LGALS3BP SLC25A1 ALDH7A1 ATP5PD RAB6A RPL6 APMAP LGALS7 ARHGEF2 COX6A1 LAMTOR2 RAB2A F2 EIF3D GALK1 TRA2B EPHA2 HPX DCLK1 CISD3 RAB32 NDUFS4 ALMS1 TMEM126A HSD17B11 SLC16A1 IGF2R RPS21 ACO2 S100A6 SF3B6 TMEM214 CFB CKB KNG1 ABCF2 S100A10 SCARB2 GALNT2 MXRA7 RPS3 FLOT2 PC ECHDC1 CAT PLIN3 PPP1R17 OSBPL3 MMUT ERLIN1 GBF1 MYH9 COQ5 RPL14 RNH1 SLC4A7 ABCB7 MRPL43 HACD3 ACADSB CNIH4 NACA IARS2 JCHAIN SPTBN5 LETM1 G3BP2 ATP5PB VTN PSMC4 TPD52L2 FASTKD5 HNRNPM ISOC2 ARL2 GIGYF2 M6PR EIF2S1 MAGT1 C8B RUSF1 CHCHD3 MRPL11 ATP5PO SCAMP4 CNTNAP1 SRP14 CYBC1 COX7A2 ITPR2 SLC27A4 PPP1R7 SRPRA NAT10 CDK6 MRPL58 AFM ASNS RAB1B ATXN2L NT5E TIMM23 HADHA PCYOX1 NUP107 PSMC2 MRPS27 TRMT112 MTX1 ORMDL3 MARCKS ELOC CAPNS1 MRPS10 LY96 SMC1B LAMTOR3 HARS2 RPL3 CCDC90B SRRM2 RMDN3 SNRNP40 C1QBP GOSR2 ANTXR1 MRPS6 SRP68 HNRNPK KPNA4 RPS7 PRKRA ATP5PF PSIP1 PRKAG1 CLPTM1 SLC25A13 SRSF5 DHX30 FCN2 RELB ERP44 PIGS RAE1 XXYLT1 COPA RMDN1 TIMM44 VAMP3 PGRMC2 SEC22B MROH2A NDUFAF4 LRRC8D XPR1 USP35 TMEM230 CLINT1 DCTN1 BUB3 BANF1 RPS14 SLC25A5 FARSB RSRC2 RETREG2 ANXA1 EMC4 HSP90AB1 WDR36 NFS1 TAGLN2 ATP6V1A CUL2 SNAP29 GSTK1 ALDH2 BCAM TPP1 DDX23 ATP6V1B2
Column: jci-134-177384-s190.xlsx-Membrane_proteins-Unnamed_5

Paper: PMC11473152 (part 2 of 4)
